Paper: PMC9683987
Gene lists read by software from the paper's tables and supplementary files (Rummagene). Names were converted to human gene symbols, whatever the organism studied; row order is not kept.

Column: 8077281.f1.docx-1-Antibody_against
Caption: Supplementary Table 1. Study population characteristics. Supplementary Table 2. T-cell panel for flow cytometry. Supplementary Figure 1. Gating strategy for the flow cytometry analysis of T-cells over time. Supplementary Figure 2. Geometric mean of CD183 after 2 hours of coculture with CXCL4, CXCL9, CXCL10, CXCL11 or all of them in combination  Click here for additional data file
Genes (9): B3GAT1 CCR6 CD4 CD69 CD8A CEACAM8 CXCR3 IL7R PDCD1
